Paper: PMC7782707 (part 3 of 9)
Source: Rummagene, which extracts columns of genes from supplementary tables. Genes are given as human symbols even where the study used another organism, and not in the table's order.

Column: 41467_2020_20358_MOESM9_ESM.xlsx-FIB-downregulated-gene
Caption: of DEGs were detected in each cell type (Supplementary Fig. 3a and Supplementary Data **6**)  Supplementary Data 6
Genes (1238): ZFYVE16, KIAA1958, USP36, NID2, SNCAIP, CHAC1, CENPE, IFRD1, PPRC1, CMIP, ELOVL7, NETO2, GTPBP4, LIFR, KAT6A, GRWD1, KCNIP4, CD83, DDX39A, TRNP1, CAMK4, ADM, SAFB, SGK1, TET3, CXCL6, OXSR1, ANGPT1, WRN, CFAP91, KCTD9, GNL2, MATN3, BYSL, TBC1D15, CBLN2, ANKRD36C, PROK1, CAVIN2, PUM3, NBPF10, FNBP4, SLC36A4, TFB2M, PTPN1, KIAA0232, HOXD10, RIGI, PDE8B, TUT4, SPECC1, RCOR1, COL15A1, SLC7A5, SRFBP1, GFRA2, SKIL, RYR2, PSD, NASP, HNRNPA1, SLC2A1, SLC1A3, ABHD17B, SMARCA5, KDM3A, AEN, SLC1A2, RANBP2, CEP85L, CDH19, NCOA7, GCH1, NR4A3, RB1CC1, CEMIP2, SHISA3, DIPK2A, UBR1, ARHGAP42, KCNB2, CHRNA10, EPC2, FRRS1L, RFX1, CADPS2, SMARCA1, UBD, N4BP2, NOP56, MAPKAPK2, FARP1, PABPC3, GPC3, CLDN1, TOP1, UAP1, E2F6, VWA1, ZFC3H1, SOD2, PRDM1, HSD17B6, ABHD17C, NME1, RELB, PNO1, MARCHF3, CSF3, MYO10, ACKR1, SH3RF1, CAVIN4, ADAMTS4, MSC, SEH1L, ADRA2A, TCERG1, RCL1, FBLIM1, PFKFB3, HMGCR, TNNT2, LCORL, LMAN1, COPS3, SPINK9, HPCAL1, ATP2B1, CEBPB, PARP14, ARID5A, EPHA2, SCGB3A1, PPP4R2, STARD13, LRRC4, USP42, HPS5, BLTP3B, NAF1, MFHAS1, RPS17, COTL1, CHKA, SNAI1, TWIST2, ASCL2, NBPF12, NFKB2, INO80D, ADGRB2, ILF3, ZNF275, SMC5, GTF3C4, IGLL5, NBEAL1, TGIF2, EIF2S3B, SPTY2D1, ULBP2, CNKSR3, BCLAF1, SERTAD1, ABHD5, FAM241A, STAG1, GCSAML, TMEM51, RRP15, STK33, DCBLD2, SLC16A7, PCLAF, DACT1, POLN, LRP4, CRABP1, ASAP1, MSX2, S1PR3, ZDBF2, SLC2A6, RGS17, ELF1, NECTIN2, CENPN, GSPT1, BCCIP, PTPRN, KLF16, DDX21, S100A3, ZNF281, PLK2, ARSL, NICOL1, PARM1, ZBED6, DOCK10, VCAM1, EGLN3, CYLD, HBEGF, IFI30, CCNL1, RSPH9, REL, CARNMT1, DDHD1, MDFIC, ZFX, MMP9, DYRK3, LRRC8A, SLC16A10, RNMT, TAF13, LRP1B, KIFAP3, BEND6, NRP2, HES1, FGD6, FLT1, ZZZ3, HNRNPM, STEAP3, B4GALNT4, DENND4A, MMP8, CACNA1G, SELE, CXCL5, MT2A, UTP20, HAPLN4, SLC5A12, PCF11, ATF4, WNK3, PEAK1, HSPA5, USPL1, CRISPLD2, TANC1, HSPE1, SYNE1, HMGA2, RBM25, KDM5B, CGAS, PALM2AKAP2, LEMD3, LETM2, GNG4, HAS2, FBXW11, JMJD1C, RNF138, CYP2W1, SLC3A2, TNFSF9, KPNA3, RND1, LRRC4B, CCL13, COQ10B, ADAMTS1, PER2, PPP2R3A, NBPF11, DNAH7, COL7A1, ASNS, CCDC171, MIA3, IGF2BP2, LARP4, MSANTD1, RNF24, CWC25, PRP4K, COG5, IER5, ARIH1, ADAMTS9, CH25H, NGFR, MAFG, SOX8, CYP1A1, NBPF15, BRMS1L, EPSTI1, SPATA2L, H2BC18, SRXN1, RRBP1, ATF7IP, RIPK1, BCL3, NEK10, TXNRD1, RBP4, COL21A1, DHX37, ERRFI1, AP1S3, CREBRF, ASXL1, DBF4, CSNK2A3, CARD16, LRCH2, SERPINF2, CXCL2, CYP27B1, STXBP5, COL22A1, NOP14, MXD1, TP53BP2, EFHC2, PCDH7, KDM7A, DNTTIP2, RRP9, APOL4, ARL5B, NRP1, VASN, ENPP2, SAMD5, WHAMM, KLF10, POPDC3, IER5L, LRRC59, SLC4A7, EIF3A, ELL, MYO3B, SUSD6, WIF1, ARRDC4, CDK12, NUDT11, RBBP6, HEATR1, ORAI2, ERN1, UGCG, TSPAN8, OTUD4, HSPA14, AASS, ERO1B, CHD2, CSNK1A1, NOP2, WTAP, CD93, DPEP1, WWTR1, PMEL, DUOX1, RLIM, DHX9, GOLGB1, TUT7, PPA1, LSMEM1, ARG2, CSPP1, FBXO30, LARS1, MAPRE1, FKBP11, BICD1, NKX3-1, UPB1, PTK7, AGPAT5, STK17A, C8orf34, H1-4, TMEM130, EZH2, PLPPR4, ZNF628, FAM184A, ITSN1, SFXN5, ADGRG4, ITGA8, AREG, IL18R1, BACH1, NEDD4, CEBPZ, ZNF800, SMURF1, CCL11, ENC1, GDAP1, PPAT, TSPYL2, ELL2, JMY, SDIM1, BDP1, DNAJC10, WDR3, NOM1, NOC3L, HSPH1, MIDN, ELP5, NAV2, OTULINL, ZMYM5, HPCAL4, PMAIP1, IL33R, DRC9, C3orf52, EIF2AK3, SMARCC1, SPEN, SLC7A1, FAM133B, MB21D2, SIPA1L1, NR4A2, TMF1, ANKRD36, CCDC88A, REV3L, CRYBG3, LRATD2, MARCKSL1, SSTR2, IFI16, EIF3J, WARS1, HSPD1, SLC27A6, NOLC1, SPAG9, NHERF2, KLHL5, CFAP210, WNT5A, SMOX, USP6NL, HS6ST1, PKNOX1, PAXBP1, MT-ND6, USP37, MAP3K8, TIMM50, CTSG, TTR, UBE2S, PCDH17, IKZF4, SMARCAD1, CHML, MAP1LC3B, MT1A, SLC16A1, CHST15, LACC1, PRAG1, ADGRL4, WBP11, EFNA5, GRIA2, DUSP5, GEM, DDX3X, CCDC148, LRCH1, ZNF267, TYMP, CCDC190, ZNF92, TFAP2C, IL15, TM4SF18, FKBPL, SYNCRIP, ARFGAP3, CYP1B1, BTG3, CA13, HIC1, PUS7, ALPK2, NUCLEOLIN, UGDH, S100P, SMN1, ISOC1, GPBP1, MYCT1, DDX39B, RSRC2, SLC35F2, DOCK5, MOSMO, SQLE, DHX8, FMO2, AKAP8, SIX4, OSGIN1, PIM3, NME1-NME2, CSRP2, ASGR1, NFKBIA, USP16, DNM1L, MYO16, JARID2, ACVR1B, HNRNPA2B1, SEC24A, CCDC157, CAMSAP2, CCND1, HDC, ANKRD2, CR1L, HYPK, STX11, ZFAND5, LMO7, ST3GAL1, SLC7A3, CHORDC1, RYBP, CDK17, BIRC3, GCNA, PPP2CA, GJC1, ARHGAP28, SESN2, IFITM1, GBP1, PRDM2, SNIP1, TNNC1, ETV3, MALT1, CFAP90, MT1M, RBM15, NCKAP5L, NAMPT, ZNF804A, NBEA, EIF4A3, SIK3, IRF1, LSAMP, KIF26A, CALCRL, LBH, ATP1B2, TBX3, TASOR2, THBS1, NUP153, GLUD2, CDC42EP3, SIK2, TXLNG, TJP2, EGR3, SULT1A1, KDM6B, MAP4K5, DNAJA1, SLTM, RELL1, ASB9, CCL7, TRAF1, DCBLD1, IRF8, BTBD7, UTP11, IL7, LSM12, CTNNAL1, AGO2, SMAD7, VDR, PPIL4, TRIB1, YTHDC1, HRH1, C6orf141, IRF7, RIN1, BRD2, SMG1, PRKX, FOSL2, KCNJ14, PLIN2, NFATC2, CCDC9, PHF23, SOX17, AP3B1, PLAT, SLC25A44, CCL23, WASHC2C, ZFAND2A, CHD1, NLGN4X, H2AC12, CLSTN3, WNT4, H2AC20, H2AX, DIO2, H3-5, DIO3, NR4A1, NCBP3, GNG5B, NANOS1, RELT, APOL1, UBE2V1, NFAT5, AHRR, ENTPD7, ANK1, VEGFA, HPGDS, PPTC7, FJX1, KPNA4, MT-ATP8, LUC7L, PNRC1, MYO3A, RARRES1, SPOCD1, PITPNB, SLFN11, GADD45G, PIK3R3, EMILIN1, IPO4, MMP3, HAPLN3, ACHE, PTX3, CCBE1, FKBP14, HAPSTR1, ARMC5, PITX1, MAP3K21, LBR, CYP7B1, RUNDC3B, DGKH, RDH10, H2AC8, PDGFC, SCD, BMS1, SERPINB2, ANO4, SERPINB4, MIER3, SERINC2, ANK3, GUCY1A2, ZNF536, TMEM263, CFB, ETS2, SGSM1, PNPLA8, MICALL2, XRN2, FSIP1, KDR, NACA2, ELOA, RRP12, CBX4, HMGXB3, ASH1L, TIMELESS, LDHA, TXN, ANKRD28, NDNF, PKP4, TEX29, FKBP1C, USP47, QTRT2, MLF1, NPIPB5, BCAM, NME5, PPM1D, GPR22, SEZ6L2, PCM1, UBALD2, HSP90AA1, RIF1, BCHE, TM4SF1, GABRA2, DOT1L, HSPA8, TPSAB1, CEP350, NBPF14, TIPIN, PIM1, IRX2, KIF26B, NIP7, HELLS, NLGN1, CHST11, PHLDA1, SLC25A25, ATAD2, DONSON, WFDC2, ID3, COPG2, FOXL2, SLC2A5, EHD1, SLC38A2, TSLP, GAS2L3, ZBTB11, RAB38, GPATCH4, RUNX1, AHR, SBNO2, CCDC184, INTS6, PENK, NDST4, TPM4, TCF7, CCDC170, DCAF1, MAP1LC3B2, IPMK, PDE10A, ICAM4, PPP1R10, FAM89A, MCTP2, HIPK2, SMN2, NOP58, TLE4, NPAS2, AMD1, TBC1D32, TRIM14, GPR82, SUZ12, TFRC, TJP1, TIPE1, PNP, PRSS35, MED13, SCG5, CCNYL1, CCDC7, HSP90AB1, CXCL1, KRTAP1-5, FEM1C, ZNF286A, FAM124A, PWP2, PPIF, SLC1A5, KLHL21, ZBTB35, ME1, STAR, YAF2, USP12, COA7, HSPA2, LRRC8B, RPP40, PTS, TBX2, CYP51A1, RAN, OSMR, PDE4D, YES1, AADAC, TAMALIN, KIF2A, PDE3B, PTPN13, SPRED1, HYOU1, NUP98, PRPF40A, SLC16A14, CHI3L1, BDKRB1, CHEK1, CCL3L1, DNMT1, PCSK1, BHLHE22, NFIL3, SLC22A4, NAB2, ARL4A, HIVEP2, SHROOM2, POLR1C, ZC3HAV1, SET, CCL2, USP38, MSH3, IPO7, SLC25A5, PLPPR5, DDX10, FRY, SMCHD1, RXFP1, TMEM107, POLR3D, ERBIN, FBN2, SPDYA, VEGFC, CEP135, FAM171A2, ZNF711, ANKRD50, TAF5, TANC2, KLF5, EAF1, SLC39A14, KLF4, PHLDA2, AVIL, OASL, AKIRIN1, NRG1, DIS3, PANX1, FGF2, PLAUR, STC1, ADGRG1, PCDHGC3, C2CD4B, IL18BP, DNASE1L3, CKS2, PTGS2, TRAF4, TFPI2, NCKAP5, TEAD4, NUAK2, METTL15, LAMA3, SOCS4, PDE7B, TUBB4B, PPP4R3B, PLEKHB2, GLI1, LMCD1, SOX7, HGF, COL24A1, RLF, FZD2, ODC1, PSMD12, CNN2, CCSER1, ATP1B3, BZW1, NTNG1, KCNN1, SEMA6A, NPIPB11, SELP, CXCL8, ABCF1, ETF1, UCK2, KLHL15, H2BC21, GATAD2A, HMGA1, TUBA1C, DNAJC2, CHN1, KBTBD2, QPCT, ANP32E, CCDC71L, EID3, TRPA1, TBC1D4, PWWP2A, DENND2C, KRT7, USP32, TRDN, HSPA4L, NUP88, HPRT1, CDH11, DAB1, RPSA2, POU3F1, DNAJB1, HIVEP3, TRAF3, DDX52, TNFAIP3, TSR1, SHOC2, TMEM255B, MME, SF3B1, ELOVL5, COL27A1, FOSB, MACROD2, ADGRL2, IL6, NAA15, LMNA, ID1, STARD4, TMEM132A, EFNB3, CDH2, GLRB, GTF2B, SLC41A1, DNAL1, GAR1, RNF111, CTPS1, RASL11A, CPLX1, MAFF, H2AC18, ZNF331, NFKB1, MSI1, RASL10B, ITPRIP, FZD10, LDLR, SS18, TIFA, NHS, PCDHGA10, UTP6, TEX10, CD82, TWIST1, RFX3, B9D2, INSIG1, GPR176, WDR43, PARPBP, RRAD, DNAJB4, ARID5B, ADAM10, NRIP3, CHIC2, SLCO5A1, NOL10, LIF, IRAG1, DKK1, ZNF654, BTAF1, TAF4B, ZNF667, SIRT1, UBR5, HSPA6, ARHGEF7, UBE2D1, ROBO1, SLFN12, GCLM, MYC, TNFRSF10A, ELMOD1, SDE2, H1-1, CEP290, RBM28, HEXIM1, ZNF141, BRIX1, BAZ1A, PPP2R1B, NFE2L3, RRS1, CALHM6, KPNA1, CCNK, DDX47, BMP7, MTHFD2, EP300, MT1E, NRIP1, GRID1, CCDC68, COXFA4L3, ASCC3, C11orf87, LRRTM4, OCA2, RBM39, TUBA1B, KAT6B, KPNA2, MMP19, PVR, AKAP17A, RPGR, HIF1A, GOLGA4, TAF1B, EDNRA, TNFRSF10B, RSPH4A, EGFL6, TFAM, CSMD2, PSME4, AMMECR1L, GRIK2, ADAT3, SETD2, HELB, NALF1, RBBP8, SALL1, MT1F, ZNF326, IRAK2, LGR5, DCAF13, ATP13A3, ACSL4, TNFSF14, CARD9, TNFRSF10D, LUZP1, PGM3, SLC43A2, TAX1BP1, ZSWIM6, XRN1, RAI14, FASTKD5, CEACAM19, RBP7, HMGCS1, MCL1, GIMAP6, PBK, ID4, TOB2, HNRNPU, FOXD1, ANKRD42, APBA2, PLK5, EDNRB, DHX15, MOXD1, CCNE2, BRCA2, RBP5, MAK, SINHCAF, TIPARP, CCNH, NUFIP2, TNFAIP8, HMOX1, KIAA1586, PAPPA, USP10, PITPNM1, FOXJ1, HNRNPAB, IL11, CPA3, PIBF1, KCNK1, ID2, GHR, TARS1, LMNB1, NFKBIE, LIPG, KLHL18, ALKAL2, UBASH3B, RBM44, WAPL, TMEM158, JUND, RASD1, ICAM1, EPHA4, TLE1, NABP1, SIK1, MFSD2A, KCTD15, BMP2, SLC7A11, DNAH14, ALYREF, ARC, EMP1, TAP1, RNF152, NUP58, PPP1R1B, PPP1R15A, WDR86, NOS1AP, SUPT3H, GNL3, INO80, SLC25A33, HOMER1, CDK6, METTL1, BATF3, HSPA1A, CTSC, DCLK2, GLB1L2, HNRNPH1, CLU, IL7R, SCAF8, GRM7, NUAK1, OSER1, ARL13B, PLAGL2, MDFI, DHX36, FBXO5, BRPF1, KIFC3, TP53BP1, ABL2, GABRE, PTCH1, PPP1R15B, MDM2, NAA16, ERF, MED26, NOP16, APOLD1, MSH6, DNAJA4, APCDD1, CXCL13, EML4, CXCL3, RORB, GLIS3, FNDC3A, FLRT3, DACH1, SRSF10, PLEKHG1, PDK4, SACS, PELI1, FGF13, BAG3, GSTT1, URB2, PMM2, PDE12, BDNF, SRF, PTBP2, GRPEL1, EFNB2

Column: 41467_2020_20358_MOESM9_ESM.xlsx-SMC-upregulated-gene
Caption: of DEGs were detected in each cell type (Supplementary Fig. 3a and Supplementary Data **6**)  Supplementary Data 6
Genes (1049): CHN1, IFI27, DAB2, VASH1, LRRN4CL, CD3D, FADD, PTPN6, USP32, TNFSF10, NOA1, PRKCB, C1QTNF6, CCL5, TRIM22, ARHGAP24, GGT5, CADM4, DNAJC4, PPM1N, SH2D2A, TPPP3, KRT4, ANO1, SLC45A3, CLDN7, MDK, PSMB9, UBR7, OMG, ITGB2, C1QC, C16orf86, PRLR, MSR1, RAB15, CCHCR1, PHYHIP, THBS2, HLA-DQA1, BST1, DCLK3, LMCD1, ZNF408, SDHAF4, PDGFD, LETMD1, ABCC9, C2, PYCARD, LOXL3, POMGNT2, CPNE4, IL15, HEXB, SPRR1B, MRC2, CCR7, CLSTN2, LY96, LY6D, TSHZ2, COL5A3, WNT5B, APOC1, JPH4, WNT5A, APOBEC3G, HOXC6, MS4A4A, CYBRD1, SMCO3, STEAP1, PTPRCAP, TLE2, RASSF4, FXYD6, AGAP2, RTN2, ACVRL1, OLFML3, PTPN7, BMP8B, CXCL16, TMEM92, ELANE, ABRACL, NPL, KRT16, CD70, PPL, TIMP2, PLEKHF1, ADA2, CCL18, CTSK, CD74, CLEC7A, FBLN1, NPTX2, PCSK7, VIT, ORAI3, GPR34, PRSS1, BTN3A3, FGFBP2, NICN1, C20orf202, TXNRD3, LRIG1, TES, LRRC45, CLDN10, CPA1, LYPD1, LGI4, MYO5B, AKAP19, SERTM1, CMTM7, GPM6B, CFAP58, FN1, PCDH11X, BLOC1S5, PTGER1, PDPN, CDH8, ASAP2, FAM228A, FAS, MAZ, LTB, PCGF2, SCRN2, GJC1, PODXL2, C16orf89, STMN3, CCL22, FAM171B, SNX31, IL15RA, FGFBP1, C1QA, POPDC2, NINJ2, JAML, SMOC2, VAT1, CLEC11A, KCNJ8, ADGRD1, ITPKB, NMU, HIGD1B, CCZ1B, HSBP1L1, MTFP1, TYMS, XCL1, ZNF671, FCGR2A, SELENBP1, CA12, SSC5D, LARGE1, PLOD1, ARID3A, CTSF, MT-CO2, AQP3, LFNG, RAB25, TRMT9B, PTGDS, HLA-DPA1, DCN, HSD17B14, PXDNL, PCOLCE, HBA1, CPXM1, S100A14, MXRA8, HSD17B13, ACP5, PDCD1, KRT6A, RET, SCARA5, ZNF395, GPX7, MT-CYB, KREMEN1, CSTA, SYTL2, XPNPEP2, FOLR2, PPFIA3, CD53, PLA2G5, PALM, WNT6, NR1D1, PLK5, VCAM1, PRF1, UBAC2, CD163L1, CDPF1, MAN1C1, KRT15, NOL4L, NTHL1, GREM1, NKD2, CHEK2, TPP1, ARHGDIB, CYBB, L1CAM, TEKT4, SVEP1, MCOLN3, RCBTB2, LSP1, SHFL, VSIG4, MUC21, RNF135, SCN1B, SPINK5, SERPINF1, APOL3, MYH9, S100A9, ZNF578, ZCCHC18, CTSB, CADM1, ZNF823, BMP1, CASP1, C3, FTCDNL1, FBXL4, TSPAN4, PKP1, ALG1, PADI2, CDC42EP5, HTR7, QPRT, GRN, IQGAP2, ANGPTL7, SPTSSB, POU2F2, GALNT16, ARHGAP1, SPARC, LAMP5, WNT16, LPL, TEKT3, DLX5, PTPN23, ZNF48, CDKN3, ALOX5AP, MC1R, CNR1, SH2D3C, SNCA, MASP1, DDTL, LRRC17, NRXN1, HAGHL, MICB, ATF7IP2, CD7, TNFRSF4, NREP, TMEM108, C1orf21, CCDC74A, COL6A3, HLA-B, DYRK1B, OAZ2, MFAP5, ADH1B, AGPAT4, CD4, FBLN2, ALDH1A3, FERMT3, OXLD1, SERPINB3, ZSCAN29, IRF2BP1, MAF, CCND2, LOXL4, GZMB, ADAM12, PPIC, ME1, BBS2, MUC12, CA4, TNXB, COL3A1, EFCAB13, KRABD5, RENBP, STS, TCF21, EFEMP1, ZNF250, RHOF, PCDH7, AHNAK2, C19orf33, IL2RG, GSTM5, KRT6B, LAMC3, DMRT3, CD3E, NUAK2, HOXD11, OLFM2, EFHC1, HAUS8, NFKBID, APOBEC3H, GPR183, MAP3K7CL, TMEM200A, SPRR1A, SPOCK1, ERAP2, SLA2, TOGARAM2, ZFTA, PRSS35, TPST1, CCDC73, SORBS3, COL17A1, TMEM74B, GZMH, CIRSR, IRF6, PKP3, TICAM1, IGDCC4, COL23A1, CASTOR1, SAT2, SLC16A4, IL18, SCN4B, FHL3, FAXDC2, FGL2, KRTDAP, MAP7, ARL4C, LGALS3BP, FMOD, CRMP1, SLC40A1, PSORS1C1, CYP27A1, IGF1, TPD52L1, KRT14, ULK4, TMEM204, PDE4A, CDK19, NIPAL4, AKR1C3, MMP9, IFI44, BOC, CHST2, MID1IP1, CCDC146, CPVL, ZNF846, PLA2G4C, CFD, GIPC3, OSGIN2, SPP1, CYB561, TMEM187, RXFP1, ZNF646, PCYOX1L, NECAP2, TNF, UBD, FHL2, COLEC12, CD3G, EBF2, CFAP45, SRPX, MMP2, CSKMT, BAG2, GLT8D1, ABHD16A, KRT13, FRMD6, PRCD, SYTL1, HSD11B2, HHAT, PTGER3, MDGA1, C1RL, MT-ND1, F5, TRAK1, HSD11B1, MGP, C2orf81, GLIPR2, VAMP5, MT-CO1, SLC2A10, TAPBPL, LOXL2, MMP11, FAIM2, CABCOCO1, LEF1, COMP, TST, CXCL14, NIPA1, THNSL2, KRT8, DENND2A, STAB1, TMEM223, KRT6C, F13A1, GBP3, MATN2, CD69, ARRB1, FXYD3, PLAGL1, ICA1, SLC17A7, TP53I3, SMPDL3A, NHSL1, DSG3, CD2, ECM1, FMO1, RTKN, IGF2, TMEM140, BMP4, TMEM143, PEX39, PENK, TAGAP, MPZ, SHISAL1, IL13RA2, ART4, APOE, MTUS1, P2RY14, UAP1L1, TMEM176B, TGFB2, SERPINE1, ZDHHC1, ARSG, BNC2, NHERF2, CDKN2A, EVI2A, IL10, PLPPR4, CRNN, GPR153, IGFBP2, CLEC3B, LAG3, BICC1, MMP15, EFNA3, RAP2A, CGNL1, CYP26B1, SPON2, CNTN1, ASAH1, FNDC1, BAIAP2L1, PIEZO2, TP53INP1, DSP, PBX4, SFN, LRMDA, WDR81, RHOH, CCL26, CLEC2B, MAN1A1, LTBP4, LUM, EPYC, SEMA5A, SPSB2, SLC16A12, GNG2, CBLN1, BTN3A2, RDH5, CD109, SDC1, RTN4RL2, ZNF581, CACNA2D4, PRICKLE3, CRCT1, CARD16, GSN, ARHGAP15, RNASE6, ERMAP, CA2, MORN4, PCSK1N, PAMR1, SKA3, PLXDC1, MLPH, RNF182, PRAC1, THBS4, PIK3IP1, KRT5, ICOS, BMF, SPRR2A, TTYH2, PDE1C, IHO1, MMP19, COXFA4L2, GUSB, PSMB8, ADCYAP1R1, ENG, APOL4, ZBTB7B, H1-0, C19orf81, NLRP3, TESC, RBIS, SFRP2, GRID1, ARHGAP28, MMP3, GABRA2, SLURP1, SBSN, IMPA2, HLA-DRB5, EHD2, FLT3LG, TMEM119, COX4I2, ARHGAP9, ADGRF5, CCL3L3, HEXA, APCDD1, KCNQ3, FAM180A, GFRA1, NCAM1, CCN5, TNFRSF18, GAS1, KCNN3, LILRB5, PLEK, DOK2, CD52, ADA, SMIM20, PDGFRA, APOL1, RHOJ, NPC2, PARD6G, FCGR2B, PTGDR, GPC3, SPIB, HOXC9, VEGFD, CFI, SGIP1, LCN1, HLA-C, TRAF3IP2, PDZD2, ST8SIA1, EPHX1, NPAS2, MANSC1, PTPRE, HMCN2, COLEC11, PCSK2, PI3, ABCA9, CHST11, DNASE2, GPNMB, CD248, ZFHX4, COL4A2, PRRT2, EHD3, LZTS1, ABTB3, TPBG, RGS10, GATA6, LACTB, ZSCAN32, CXCL9, PLCXD3, FOXS1, P4HA3, ADAMTS16, ITGA5, BATF, PLAU, HDAC10, PGAP2, MGST1, SMYD2, ADAMTS2, CYGB, COL11A1, LRRN3, SLX4IP, PI16, LHFPL6, QPCT, PLP1, FKBP1B, CTSA, OLFML2B, TNN, TMEM37, ANGPTL2, SPEF2, SMIM29, TSPAN5, EPS8L1, KCNAB3, CD163, IFIT3, CPTP, S100B, PTPRN2, EFNB3, CD8A, YPEL4, XAF1, CAMK4, PTGFRN, FBN1, CHI3L1, DAAM1, CST3, P2RX4, ECEL1, ZNF385A, MMP14, LGALS7, NEURL1B, FPGT-TNNI3K, NAV1, PRRG3, SELENOP, RAVER2, TREX1, ZNF516, DGKA, KIF17, ADISSP, NICOL1, CIMAP1B, CALML5, LRRC28, GRIK3, THY1, CBX8, PARVB, GLIS1, COL1A2, ABCB4, COL1A1, ALDH3A1, SH3PXD2B, MXRA5, PHYHD1, CD276, CERCAM, GSC, PROCA1, VANGL2, PRELP, DPP4, SFRP1, RAB23, SCG5, DHRS4, MOXD1, SHC2, WDR24, HOPX, CLEC10A, CBFA2T3, DNM1, TRAFD1, COL5A2, CHADL, OTULINL, CETP, PCOLCE2, KCNC3, DCBLD1, ENOX1, COL6A2, KRT18, COCH, ACKR4, CORIN, F2R, TMEM80, CLIC2, SPRR3, MCHR1, ERRFI1, ARRB2, CD79B, CLDN11, L3HYPDH, MGAT3, ITGA11, BORCS8-MEF2B, TIGIT, DGKI, CYBA, EVA1A, NDC80, DOK4, CFH, FAP, CENPP, CXCL13, ZBTB46, SIGLEC1, CHRDL2, CCL4, SGCE, EEIG2, STEAP4, PMP22, EDA2R, TNNT3, SEZ6L2, PIGF, SST, SLC2A14, ARSA, DIO2, MBP, TTYH3, KLK11, SLC31A2, PIGV, CTSD, MICALL2, NFATC2, NR2F1, TMEM255A, ALDH16A1, CALML3, DUSP14, GPSM3, CD68, HTRA3, TMC4, CIBAR1, SPOCD1, AKR1B10, DSC2, GMFG, DSC3, TPRG1, FMO3, DDB2, KIAA1755, RSPO1, LYVE1, SNTB2, NDP, ZMAT3, PTK7, SLC35A5, DPP7, LPAR6, CPQ, PRR16, HMCN1, AGBL5, IGBP1, C7, ARHGAP42, HLA-A, ABCG1, POSTN, NTM, FMO5, SPTBN1, COL6A1, PLA2G2A, ITM2C, BCL2L11, FUCA1, S100A8, TNFRSF19, TENT5A, DIPK1C, CMTM3, MMP13, APOM, BAX, GRK3, GPR162, PLAAT4, WNT2, PLBD1, FAM131B, C1R, OSR2, PLXDC2, SLC12A8, LDB2, CRABP2, PGM2L1, TMEM45A, CSAG1, OAF, RNF130, ZNF496, MS4A6A, PRAF2, COL5A1, CDH6, PLD3, CAPG, RAB32, NUDT18, HEG1, PRSS23, SPINK7, TFAP2A, SERPINB9, GPR15LG, AIF1, CTHRC1, SPATA18, DERL3, TRPM4, LGALS7B, CPT2, BAALC, C3AR1, APOD, RHNO1, CASP4, CMBL, HLA-DMB, TNFRSF21, OLFML1, CLEC18A, MMP23B, MRPL17, CCL3, TMEM176A, PLAT, TUSC3, SEMA3C, NLGN4X, LOX, FAM184B, F10, HK2, ANKRD28, H6PD, SNX22, HBA2, GAS7, RNASE1, HLA-DRA, VCAN, KRT1, C1S, MOCS1, CAMK1G, HLA-DOB, GAS6, HBB, CCDC152, REM1, CILP, SLN, FRMD3, CD36, STK17B, PRSS12, H4C11, TRERF1, C11orf68, VGLL3, RGS1, FDXR, SEMA5B, PCDHB7, PLTP, NAA60, LY6E, ASPN, CD8B, OGFRL1, TTYH1, ADAMTSL2, TEX264, UBE2L6, LRP1, SNAP29, FBXO4, PODN, B2M, PID1, DIRAS3, HLA-DQB1, S100A7, ICAM2, HRH1, ADAM19, BST2, GUCY1A2, AMDHD2, C1QB, HMOX2, RTP4, NIBAN2, DUSP10, COL9A3, SLC46A3, VAMP8, HOMER3, KCNMB4, IRF8, IL34, SERPINB5, HLA-F, SLC35H1, CD200, CA11, CA3, S100A4, CSF1R, SPATA7, ADAMTS12, MS4A7, KDELR3, JCHAIN, SPRR2E, NDRG4, ABHD14A, GFRA3, KCTD13, CELSR2, TBX15, MFAP2, C1QTNF3, APBB1IP, NAAA, SFRP4, XG, RBAK-RBAKDN, CREB3L1, PTGFR, ENPEP, S100A2, MT-CO3, ADAMTSL5, CHRNB1, ANPEP, CD44, IFT122, ZP1, TSPAN11, ENTPD2, ANO2, SPRR2D, MYBBP1A, TGFB1, SUSD4, SYN3, DHRS7B, APOL2, CHP2, HCLS1, IFIT1, MYL4, CPT1C, MGAT4B, TSPAN15, EPHA3

Column: 41467_2020_20358_MOESM9_ESM.xlsx-SMC-downregulated-gene
Caption: of DEGs were detected in each cell type (Supplementary Fig. 3a and Supplementary Data **6**)  Supplementary Data 6
Genes (514): LRTM1, NFIL3, AKR1C2, TPSAB1, NOL4, NR4A3, NTRK3, SMN2, IL6, ANOS1, RPSA2, MYCT1, HYPK, RASL11B, SLC25A25, NALF1, CRIP1, PPARGC1A, TBX3, SDC4, CTNNA3, DPF3, SOX17, EGFL7, HOXB4, PRDM6, NRGN, ADARB1, SOD2, CPA3, TM4SF18, PERM1, BEX1, MYO3B, USP36, GFOD1, KCNAB1, DHX37, PVR, LRRC3, UNC45B, RGL3, WASHC2C, AREG, CMSS1, HNRNPU, FKBP1C, CCK, SYT10, HAS1, MAPK4, EGR3, CHD1, GNG8, PI15, PPP1R1A, NXN, SH3BP5, NR4A2, PDZRN4, CAV3, PRMT9, DUSP26, NEFM, CCL20, GREM2, TFPI2, HES1, PCDH10, NRARP, HAPLN2, CRYAB, CYP1B1, JUN, SBDS, SFPQ, FOXC1, CBLN2, H2AC18, ADM5, PIK3R3, SH3BGR, RBPMS2, HDC, PCP4L1, CYYR1, BRSK2, IL36R, MORC2, SELE, ZNF263, PGAM4, CRY2, MAFF, RGS3, ADCY5, WDHD1, SORBS2, PNRC1, FOXC2, SIK1, MIDN, XK, NTF3, ENTREP1, SKIL, GMDS, OLAH, GSTT1, SLC38A1, SCGB2A1, CCDC184, TCEAL2, TMTC1, TNNC1, NCAM2, ZNF181, NTS, GPC4, NBEAL1, NPB, CCDC171, CTSG, TSPYL2, CEP350, SERPINB2, HNRNPA1L2, PANK3, MCF2, PM20D2, ACTN2, CEBPD, ITPRIP, CCDC85A, GLDN, ZNF570, ZNF624, ZNG1B, PDE10A, ADRA1A, CPNE6, PEBP4, SUSD5, SFTPD, USP2, NMRK2, ARL5B, ENC1, APOLD1, RELL1, FRAS1, SERTAD1, FBXO33, TSPYL1, ANGPTL4, ACTRT3, ITGA10, RND3, PCNX4, NAMPT, JUNB, NUPR2, GCLM, NKD1, CXCL3, PRDM16, ELOC, HPS5, RAB20, GPD1L, EDNRB, DUSP8, C11orf96, EFNA1, ACOT1, CCNL1, CHD5, DNAJC27, CTAG2, MUSTN1, SMN1, KANK3, CLU, EFNB2, PLN, SLCO5A1, BTG1, GTF2B, ABR, ACOT11, CHMP4C, EOGT, MAST3, SRL, COL13A1, MYOC, GNG5B, GLA, METTL15, NACA2, CHD2, SMC5, SAA1, ELL2, ITGA4, RHOB, CCDC18, ZNF90, HOXA7, TOB1, RAB11FIP1, RGS2, TOB2, ARRDC3, SPDYA, WDR45B, DIS3, FZD5, RPS17, CXCL6, TNFRSF10D, GZF1, IGLL5, ROBO2, ARC, CCL19, CDK14, ALKBH2, ACKR1, MMD, MYL11, OPCML, CYCS, PGAM2, EGFL8, SOST, CSRNP1, PCSK1, RAB3A, ZBTB35, ATP1B3, GABARAPL1, NAP1L5, COL4A6, POLR2J2, LPIN3, VPS37B, NAP1L2, RBKS, SMAD9, LIMCH1, SLC22A3, CRTAC1, TIPIN, TNFSF4, CALCA, BEX2, MYRIP, TMEM70, PPP1R3C, MT-ATP8, TUBB2A, ATP5MGL, MT1M, TSPAN7, RND1, TXNRD1, BTBD7, AVPR1A, KLF15, ACVR1C, LDB3, KLF4, PDK4, COQ10B, PATJ, VIPR2, ZNF620, FZD10, OPA3, MYOZ1, ATF3, HIF3A, RLIM, TRDN, TGM2, ABRA, MT1E, NPIPB11, STAC2, PCK1, ZNF331, TTLL11, PREX1, NBPF11, PDE4C, IER2, PANK1, PPP1CB, PHACTR1, HEXIM1, EIF3CL, SACK1G, EIF5AL1, GPM6A, TIPARP, AASS, CSNK2A3, PRC1, NHERF1, MAP1LC3B2, CITED1, SLFN11, CASP9, CH25H, DNAH17, CISH, MIF, LRP5, NPIPB5, BTC, PNRC2, TSPAN13, NUDT4, EOLA1, RASGEF1B, LYSMD3, ALX1, SYNM, ZBTB16, TENT5C, CHAC1, POP1, DIRAS1, CSF3, ODC1, JAK2, HOMER1, ID1, ADAMTS9, LRRC37A2, GADD45B, PLEKHO2, ZNF184, NME1-NME2, GPR20, HIPK2, ADAMTS1, SERTAD3, CHM, CNOT9, ZNF141, ASB10, CP, SRXN1, CXCL1, SLC6A15, MAP3K4, KCNK17, ALPK3, DDIT4, AFDN, NR4A1, ZBTB7C, NBPF15, AURKA, RNF122, CTH, THAP5, FZD2, SCARA3, NAF1, GAD1, BEX5, SCGB3A1, SLC7A11, SEPTIN5, DNAJB9, ZNF460, FOS, MATCAP2, FOSB, ISG20L2, SLC9B2, DEPP1, ADRA2C, LIN52, TMEM59L, LRATD2, ZDBF2, PNP, SH3BGRL2, JUND, ACAN, CEBPB, RASL11A, UBE2V1, ZNF571, ZNF844, GABRB2, EOLA2, SAMD11, KCNA5, SORL1, RTN1, CNKSR3, SRPK3, PCP4, LDOC1, AFF3, LMO2, ITGA8, RORB, ZFHX3, YBX3, PMM2, TMEM181, SCG2, AKAP6, ZFYVE16, TNFSF9, S1PR3, DIPK2A, DNASE1L3, MYOM2, ARL4D, MT1A, GRIA2, PPP4R3B, UBE2S, PPP1R15B, ARHGEF10L, KLF2, WIF1, BTG2, AVPI1, PCLO, UBR1, CPED1, TULP4, PDZD4, ATP1B1, CDKN1A, PDK1, NOP58, PABPC3, EIF4A3, SNX10, CKS2, VAT1L, LRRC37A, SIRAL2, SLPI, WHAMM, KDR, PPIF, HYOU1, LTN1, CASQ2, LRRC8A, AKR1C1, ETS2, PGAP1, INS, LUZP2, ALKAL2, COX6A2, GDNF, NUP58, MLLT11, LRRC2, KRT7, FGF5, ATAD5, GADD45G, ZFAND5, MAP3K21, ANKRD42, TRUB1, H3-5, ACKR3, PARD6B, DNAJC11, DCUN1D3, KANK1, CSDC2, RERGL, ZC3HAV1, MT1X, MRAP2, C9orf72, CCNH, RANBP3L, USP37, CRYBG3, RAPGEF6, H2AX, SRSF3, HMOX1, GJA5, NLE1, PIGA, NMUR1, ANGPTL5, ALG13, PTP4A1, KLHL15, PTX3, PPP1R10, PARD6A, LDLR, LMTK1, NPTN, TSPAN8

Column: 41467_2020_20358_MOESM9_ESM.xlsx-MEP-upregulated-gene
Caption: of DEGs were detected in each cell type (Supplementary Fig. 3a and Supplementary Data **6**)  Supplementary Data 6
Genes (769): DSN1, GAS6, WHR1, VAMP7, PHKB, CRYZL1, HADHA, CCND2, CRIPT, HDHD2, CAPN6, SNX1, TRIM65, DDIT3, RPS27L, GRHPR, PACRGL, SUSD3, DNAJA3, THRB, SCAND1, PDLIM1, CCDC6, HDDC3, DARS1, LEFTY2, PCOLCE2, SNX2, CCL4, PSMB1, GTF2IRD2, UBL7, HIGD2A, MGLL, CHCHD1, ZNF561, DHPS, ATP6V0E2, ZMYM6, OGN, DCTN6, PFKP, CDC123, CISD3, CSTA, S100A9, KDM4A, BPNT2, MTIF2, TRPC4AP, DNAAF5, CCDC137, TINAGL1, TSG101, SLC2A4RG, NDUFA8, GSTA4, PTCHD1, MRPS14, ZNF783, INTS11, NMRK1, PDHA1, WDR46, LTBP2, C3orf70, LARP1B, CHRD, OTUB1, COMT, CDKN2C, IFIT1, IGFBP2, ADAM33, THYN1, TSC2, NIT1, CCDC3, ITGB1BP1, PNMA1, HCST, ZNF426, CBR1, MRS2, ZCCHC7, BBS2, SCCPDH, MFSD6, IP6K2, NTAQ1, GTF3C1, EIF4E2, MAD2L1BP, FAIM2, LSM1, VAT1, MTAP, CLIC1, DDX1, PABIR1, MRPS33, FNTA, MRPS18C, VPS11, PBXIP1, PHACTR3, PATZ1, CITED2, MRPL10, ENOX2, RTL8A, UBE2J2, HOXA13, CORO1B, GNLY, MTREX, MRPL50, PLA2G2C, CCL3, VSTM4, GTPBP2, ACOT2, RGS1, FBXO44, C7, MFAP5, ACVR2A, ARV1, KRT5, VAMP8, NAGK, NDUFS4, SCHIP1, NT5DC1, HSPB2, SMOC1, CYSTM1, ACTC1, XRCC1, MRM2, DDR1, OSR2, HBB, ADAMTS6, CRAT, TSLP, SFN, FAM32A, DIABLO, GSTA1, MCRIP2, PERP, RAB9A, CBY1, LYNX1, IGSF8, SNX27, IMPA2, TSEN54, AQP3, ENPP1, LRRN4CL, PLEKHO1, HGS, IDH3A, CCNC, H1-0, LDLRAD4, DDX49, CZIB, CALN1, MED10, ABHD12, HTATIP2, PI4KB, PPP1R3B, PPCS, CPNE4, PRSS23, RAB5B, CYRIB, RUVBL2, EPHB4, ZNF197, NATD1, DUSP10, BORCS5, DEF8, SELENOP, ZNF227, GSTM5, B3GNT8, ASB5, ASB2, NMRAL1, RBFOX3, ZSWIM7, LAMTOR2, RAB9B, ACTR10, PPP1R7, DPP6, SPATS2, PRLHR, GSTO1, RNPEPL1, TMEM127, PACSIN3, TPP1, SYBU, MRPS26, PLAC9, CST3, CILP, SGCD, S100A8, CCDC73, CLIP3, UNC45A, CENPC, RAB32, CBX6, MGP, MLH1, YIPF6, PIN4, CCDC69, FAM120B, ANGPTL2, CCN5, HINT3, PNMA8A, GID8, PLTP, ACAT1, EXOSC8, KLHDC3, FIBIN, XPNPEP1, RPRM, C1QTNF7, IDH3G, TACSTD2, NUMBL, MRPS2, CSPG4, FBXL5, MED8, TBC1D17, SMIM26, ARMCX1, FAR1, EFR3A, MAP2K5, CNIH4, MRPL19, CCL5, ZBTB26, PHYH, TMEM175, COMMD4, ZNF32, PMPCB, STX18, TMEM268, RNF130, GDI2, ZNF467, ZDBF2, PNCK, NUDT16, PTPRCAP, IGFBP3, RNF146, UCHL1, TMEM243, RGS2, ZNF593, STN1, GNAO1, ANXA11, KCNS3, ALDH2, CASQ1, KCNJ8, SLX9, TXNIP, MATN2, TACO1, LYSMD4, ME3, GOLGA5, CES1, RBIS, ETFB, ATP5MK, CIRSR, RIMS1, DUS4L, RER1, MRPS12, HAGH, MDM2, BST2, TDRD3, MYOC, ZNF395, RIPOR3, HEXB, CDIN1, CRIP2, WASHC3, RPA1, CTSA, MTMR11, ACOT11, EXOSC4, PRR13, S100A4, LACTB2, THAP7, GCA, TUBA1A, PARP16, PCBD1, USP20, SNRPC, CHRDL2, FLNA, NMT1, NR3C2, TIMM44, HAUS1, SERTM2, RABIF, NFASC, HIBADH, CHST2, COQ9, CHCHD5, ORC4, ANKRD9, PPP1R14A, COA5, APIP, VIT, RFC3, GABRE, SIGIRR, FARSA, MRPL14, ACTG2, TRMT44, CASKIN2, GTF2IRD2B, ZDHHC2, PYM1, CTSF, SELENOW, RANGRF, ZFAND1, HBA2, RDH14, LRRFIP2, KRT6A, FYCO1, JAGN1, MRPL43, COA8, TTLL7, TFF3, RETSAT, COMMD3, OGFRL1, SCRN1, ALDH1B1, HBA1, MRPL13, EIF2A, TSPAN15, TMEM115, MRPL24, POMGNT2, AP2A2, RGS5, NIT2, LYVE1, COMMD8, ARL16, VPS18, PMM1, FRG1, TUBA4A, KCNMA1, BOC, PATJ, PPP2R3C, DIRAS1, KRCC1, PCYOX1, ROR2, ATP6AP1, MMGT1, NKG7, DYRK2, CRELD1, TRAPPC1, MRPS23, MOV10, DRG1, PARL, TREX1, FAM241B, KLHDC2, ATP5F1C, TUSC2, CHCHD10, TIA1, EFEMP1, EMC3, PPP2R5B, PLIN4, DGLUCY, LAS1L, PCSK7, ACP5, TRIM45, ARHGEF25, MRPL16, COL21A1, PRMT7, EIF2B4, TMEM80, TDP2, ZNF76, SLC2A4, HOMER3, ATG3, UROD, DLG3, COQ8A, CSDC2, NR1H2, IFT20, ABRACL, LRPAP1, PYROXD1, HSPB7, PPP6R3, CERS2, MDH1, RRM1, GGT7, MPST, CXCL14, A4GALT, COASY, TICAM1, HS1BP3, COMP, NDC80, SSC5D, ADH5, LY6D, SLC67A1, UBXN10, ENOX1, HOPX, XPA, MGST1, CHURC1, RMND5A, CFD, ARHGDIB, FBLN5, IFT80, GABARAP, ERP29, PLD3, RGS10, KRT1, TRAPPC3, L3MBTL2, TJAP1, THAP8, EGLN2, YPEL3, HLA-DRA, PINK1, INTS8, ABRA, BUB3, TIMM17B, UQCRFS1, MGST3, PSMD6, PRELP, S100A14, FAM171B, MICU2, RNF167, BTG2, DDB2, NDUFB5, GSTM4, RUBCNL, OTUD5, GLE1, GYPC, ACADVL, GPER1, ACO2, PEX16, VDAC3, SMAD2, CACNA1H, ITGAE, IMPACT, SAC3D1, ULK4, MRPL34, SLU7, RBM41, RNF185, FXR2, HEXA, TM9SF2, CCL21, MRPL11, CIAO3, SLC30A6, NTHL1, ZNF814, GPR153, CA11, CBX7, PREP, ANKRD54, VANGL1, SMCO3, SLC43A2, FAXC, LTA4H, DRC8, GAS7, ACOX3, CCNG1, LAMP1, URGCP, ZNHIT3, SMIM12, CAMSAP1, WDR41, GLIS1, NUPR1, TFDP1, COX7A2L, WDR70, SYNM, KLC1, CTSD, KRTDAP, NADK2, ZNF677, SLC46A3, SMIM19, NOVA1, KBTBD3, DNAJC15, CEND1, CROCC, C1QB, PIK3IP1, ANKRD35, DCTN3, CARD19, FGL2, TACR2, CMAS, MITD1, ANXA7, VAV3, SEC11C, AVL9, ZMAT5, MAP9, PPP4R3B, APOD, SNRNP70, AKTIP, GPAT4, ARRDC2, DHRS3, CD151, REXO2, KRT15, FDX2, GRN, C6orf89, CHMP2A, LRRC14, OCIAD2, NUMA1, GYG1, SLC29A1, GALNT18, VPS29, GRSF1, PCDH10, SLIT3, CD52, PTP4A3, ADH1B, CDCA7, ZNF174, PSPH, S100A2, FOXN3, CD2, C15orf40, SMYD2, RAC2, CCNDBP1, LMO3, CRIP1, ARAP1, RPAIN, HNRNPLL, KRT14, SLC6A8, GEMIN8, LETMD1, UQCRC2, SGCB, FABP3, MR1, CHCHD3, SLC22A3, SFXN4, HSD17B6, GZMB, STRN3, CDC42BPA, TIMM21, PSMC1, GPR183, RAP1A, OXA1L, DNASE2, DTNBP1, SFRP2, DNAJC4, LYRM9, GSTM3, PRUNE2, URM1, WDR45, EFNA4, GPX3, KYAT3, BSG, CNIH1, FOLR2, CMC1, MMADHC, YAP1, FHL1, C1QA, AKNA, TSLIG3C, TPCN2, FDFT1, PALMD, FAHD1, SATB1, IGBP1, HTR2C, MRPS16, PARP12, SETD3, SDHA, TP53INP1, RTN2, EMC6, MRPL22, EIF2S3, SDSL, KAT2B, CPT2, GSN, PGPEP1, HSPB3, RAMP1, SSBP1, DEPTOR, ACSM5, SLC35E2B, LIPA, WDR13, LSM2, ZNF700, SLC39A13, TYROBP, U2AF1L4, EPHA3, FRMD8, CDON, TNXB, CLPP, ECD, PSMD7, NDRG2, FOXP2, BLVRB, CNTNAP3B, PRLR, EYA2, TAF11, PEX19, POP4, PLD2, RNASE1, PHF12, ATP5F1A, OSR1, TAF4, MRPL57, CYP27A1, MCCC1, CALCOCO1, AIP, FBXO32, PPHLN1, CD69, KRT13, CASP6, BCL2L13, IQSEC2, SGCA, FN1, CLU, HSD17B14, DPT, RNASE4, LIAS, ZNF277, MYG1, MID1IP1, ACOT8, PI16, FABP5, PINLYP, SRGAP2, UFC1, WBP2, DCAF8, CAMLG, NAIP, LAMC1, C1orf21, RNF149, HDAC4, DYNLT1, PTGDS, SAMM50, PI15, NR2C2AP, L3HYPDH, PLN
